Paper: PMC6594612
Source: Rummagene, which extracts columns of genes from supplementary tables. Genes are given as human symbols even where the study used another organism, and not in the table's order.

Column: pone.0218378.s001.xlsx-Foglio1-Subjects
Caption: Dataset.In the file, it is reported the dataset of the experiment for each participant.(XLSX)  Click here for additional data file
Genes (18): RPS20, RPS17, RPS5, PSMD1, RPS26, RPS27, RPS24, RPS16, RPS19, RPS21, FAU, RPS29, RPS18, RPS13, RPS25, RPS28, RPS23, RPS15
